Gene lists read by software from the paper's tables and supplementary files (Rummagene). Names were converted to human gene symbols, whatever the organism studied; row order is not kept.

Genes (141): DAD1, GTF2H1, ALDH18A1, PSMB9, SAC3D1, MEST, ABCA6, APOBEC3C, ACYP1, TMEM14A, RNASEH2A, ARFIP1, CBX1, TIMMDC1, LCLAT1, GAA, MKKS, AIM2, ZDHHC16, CDC20, TRAPPC1, ZCCHC18, LPAR5, IL2RG, OMA1, GAPT, AP2B1, VPREB3, CREBL2, PUS7, TNFRSF17, RUVBL1, FCRLA, CPNE5, ESYT1, UGDH, ZNF512, TBCK, PTER, ARMCX2, KMO, SLC25A43, RAC2, POP5, PRDX1, KRCC1, FCMR, STYXL1, PSMB10, ACADM, TMEM230, STX7, AIDA, ASF1A, SWI5, CD180, FCRLB, MSH2, ATG4C, CYB561A3, TMCO6, FIG4, ECHS1, THYN1, TPST2, DYNLL1, ORAI3, GOLPH3L, ZNF559, SAMD9L, DPYSL2, PLAC8, LARS1, PDCD6IP, PRPS2, ZNF232, HIBCH, CCDC191, SLAMF6, DPAGT1, KIAA0040, ELL3, FCGR2B, IRF2, C10orf143, ABHD14A, IL7, SPIB, HDDC3, SYT17, RACGAP1, CIAO2A, SERPINI1, BRD3OS, CD27, GIN1, DPY30, CD24, ACOT13, DIPK1A, MPV17, BTN3A2, RNASEH2C, AKR7A2, ARMC10, CAPG, ANXA4, PRIMPOL, NT5DC1, BRI3BP, TMEM14C, PPP1CA, ZNF404, TCL1A, ZNF439, LBH, OSGEPL1, LYSET, AGBL2, LXN, PRIM1, MITD1, SELL, IGFBP4, CKS1B, DNAJB6, RBM4B, BTK, MSANTD2, HDHD2, CDK2AP2, LY75, CRYZ, SLC35A5, RAB5B, NSMCE1, CISD1, DFFB, ECI1, MINPP1, RIPOR2
Column: pone.0137132.s003.xlsx-Table_A-Unnamed_1; pone.0137132.s003.xlsx-Table_B-Unnamed_1
Caption: **S2 File**  Genes with statistically significant differences for survival.Time to treatment (Table A). Overall survival (Table B).(XLSX)  Click here for additional data file

Genes (74): DBF4, SYNGR3, MTMR6, SYAP1, METRNL, ICAM1, RASGEF1B, ERMN, SMIM3, GNA15, ZNF331, CXCL3, RANBP2, DENND4B, OASL, SGK1, ENC1, THBD, GABPB1, ARID5A, SNX9, ADNP2, PLAUR, NINJ1, CCR1, GMEB2, SLC2A3, CREM, MAFB, HIF1A, RNMT, SERPINB2, IL1B, TP53INP2, GABARAPL1, CXCL8, LZTS3, CHD1, TAMALIN, THBS1, G0S2, WHAMM, TREM1, TEX14, CXCL16, SMAD7, SLC7A5, DUSP4, IER3, ELL2, SH2B3, JMY, NAMPT, NRROS, C5AR1, ZNF165, ZBTB21, DDX21, NOP58, EZR, PFKFB3, FYTTD1, HCAR3, RLF, NRIP1, SLC19A2, NAF1, FOSL2, IFNGR1, TP53BP2, SAR1A, NR4A2, NR4A3, UPP1
Column: pone.0137132.s003.xlsx-Table_A-Unnamed_5; pone.0137132.s003.xlsx-Table_B-Unnamed_5
Caption: **S2 File**  Genes with statistically significant differences for survival.Time to treatment (Table A). Overall survival (Table B).(XLSX)  Click here for additional data file

Paper: PMC4565688
